Source: Rummagene, which extracts columns of genes from supplementary tables. Genes are given as human symbols even where the study used another organism, and not in the table's order.

Genes (9): AGER FGF1 HR HSPB2 HSPG2 LDLR MSRB3 NCAM1 RUNX2
Column: ijgm-15-2645.nxml--OS_genes
Caption: genes were selected by the LASSO analyses and multivariate Cox regression analyses (Figure 6B-E, **Table 2**)  Eight Prognosis-Associated Oxidative Stress Genes with BC in the TCGA Dataset Were IdentifiedHRLDLRAGERRUNX2NCAM1HSPB2MSRB3FGF1HSPG2

Paper: PMC8922338
